Source: Rummagene, which extracts columns of genes from supplementary tables. Genes are given as human symbols even where the study used another organism, and not in the table's order.

Genes (5): GATA1 GATA3 IL13 IL4 IL5
Column: 1471-2350-14-116.nxml--Gene; 1471-2350-14-116.nxml--Gene_expression
Caption: gene expression levels were compared between individuals with low and high caries experience (Table **9**)  Comparison of gene expression levels depending on genotypes between individuals with low and high caries experienceMean ± standard deviationGRLow CariesHigh cariesGATA1GATA3IL4IL5IL13

Paper: PMC3907033
